Paper: PMC13753672 (part 46 of 61)
Source: Rummagene, which extracts columns of genes from supplementary tables. Genes are given as human symbols even where the study used another organism, and not in the table's order.

Column: PTR-40-6154-s001.xlsx-Sheet1-Unnamed_152
Genes (312): ACOX2, KLF11, TNR, ITGB2, TMEM158, CAGE1, SLC11A1, MMD, DPEP1, FAM13A, CACNB2, FBXO32, SUGCT, XDH, MAOA, SQSTM1, MEP1A, SLC16A11, SLC66A1, PRKN, TMEM179, MERTK, RORC, SLC8A3, COL11A1, GPR149, MYO5C, CD68, MROH1, CREG1, AGRP, MYH11, CHST15, BDH2, CEBPB, SCG2, TMEM202, LRRC14B, FAM180A, MMP3, IL1A, IKBKG, CCDC194, PLIN2, ANGPT4, ACAD11, FNIP2, ITGBL1, FTL, DENND5B, ENPP1, SLC7A7, PDK4, TXNDC16, MMP8, FGD2, SLC22A23, CRLF1, UGT1A8, SERPINI1, CACHD1, GDPD1, EPHX1, MTTP, TIMP4, GAA, VSIR, HMGCS2, GSTA2, ATP8A2, PLIN4, PDE1B, SYNPO2, OLFM1, ABCA9, ABCC2, SSTR5, LEPR, OGDHL, ALCAM, IL6R, GPR137B, STEAP4, LEF1, MAB21L3, DRC9, TMEM204, NWD1, CTSW, ASB4, HEXB, SPAAR, SLC22A5, INPP5D, SLC20A1, CARD14, MOCS1, GSTA1, VGF, CDKL1, CAPNS2, IL12RB1, CD300LB, UAP1L1, MMP10, SCML4, MAMDC2, ACP3, ALDH3A1, WNT9A, BLVRB, IGSF9B, PLET1, SEMA6C, STRA6, TECTA, CCDC3, DNMT3L, INKA1, ABCD2, LIX1, DIPK1A, ADAMTSL2, KRT8, ZXDA, SRPX2, PLCH1, FOXN3, RENBP, ATP1A3, MGST1, H4C8, NQO1, ENDOU, TRIM63, ADAMTS7, PGD, DNAJC12, CYP2U1, ERO1B, OIT3, IL16, IER3, PHOSPHO1, SRXN1, MFAP4, FGFBP1, RNASE1, SLC1A2, SLC48A1, TMEM140, SORD, TMTC4, CSDC2, PLAAT3, CD93, LOXL2, GIPC2, GCLM, TCN2, LRP4, DPP7, VPS11, CFAP161, H2BC12, DYRK3, VNN1, ACKR2, CFB, GSTA4, NEU1, ACSBG1, CAT, ABCC4, PRTG, ZPBP, ABI3, ELFN1, TMC3, CAMK2A, SLC2A6, RAB20, PIK3C2B, CLDN2, EDA2R, ITGB5, RAB3IL1, TGM2, GPR153, HLF, APOD, ANGPTL4, CAVIN2, OSBP2, LRRN4CL, SNTA1, JAKMIP3, LVRN, MFSD6, LMCD1, AHNAK2, MANBA, DLGAP1, PTGDS, GCH1, GNPDA1, GASK1A, SORT1, GSTA5, PLXDC1, NRXN2, ERP27, B3GNT2, KLHL24, IP6K3, MFAP3L, ENTPD2, TESMIN, FGD3, BMF, PTGS2, FMO5, GXYLT2, CNDP2, MMP13, BDKRB2, SEMA5A, HMOX1, ADAMTS15, PITPNC1, SLC40A1, NYX, CYB5A, THBS2, MMP2, AOX1, MPEG1, SORCS2, LRRC24, MIMS2, ACAA2, RNF183, VWF, MRGPRD, NEURL3, WFDC3, VAV3, ATP8B3, NEURL2, YPEL1, CMYA5, INSL6, PARD6B, OBSCN, GPC1, WDR81, RAB43, DLGAP2, DPT, PPFIBP2, EEPD1, CRACR2A, GSTA3, PLCB2, CFAP300, DTX4, CD33, SYN2, EPHX2, EVPL, MYMX, MREG, CCR7, SLC17A5, GDNF, TMEM229B, CPM, FKBP5, GJC2, HSPB8, ZKSCAN4, GSTM1, P2RX7, LRGUK, USH1C, PRXL2A, ESAM, LIPE, SLC39A4, PCDHA9, GCLC, CPT1A, CALR3, FLCN, PTGIR, PTCH2, KLHL21, LGR6, ASGR1, SEPTIN4, CD300A, ADAMTS4, ABHD4, SLC16A5, LRTM1, TNNT1, SYN1, ADCY7, MARCHF10, SMCO3, AGT, ALOXE3

Column: PTR-40-6154-s001.xlsx-Sheet1-Unnamed_153
Genes (553): WT1, ARID5A, PRSS27, BOD1L1, EFCAB5, DOC2A, MARK1, RASL11A, LCORL, POLE, RAD51, CHN2, ASNS, NIPBL, SOAT2, FNDC1, EIF5B, PLK4, PCDH18, MYBL1, MRNIP, MIS18BP1, REXO2, CHAC1, DQX1, DUSP6, CHRD, SMC4, NASP, ATRX, DLGAP5, EXO1, THOC2, POLQ, S100A11, MMAB, DHRS9, PCDHGC4, NRGN, NEXN, CENPS, SHMT2, LIPG, LDHA, ROCK1, FAM169A, DSCC1, SNAI2, FAM162A, TM7SF2, POLA1, TLR1, RAB39B, MXD3, EGR1, TROAP, BCL11B, ADAMTS1, BRIP1, FAR1, AHR, NME1, GBP7, MATK, KIF14, ESF1, CDC25B, PIF1, S100A10, CHST2, UCN2, FHL1, P4HA2, FANCB, KIF22, FBXO48, ARHGEF39, PLEKHG4, PARP2, SELENOW, RIF1, UBE2C, INCENP, NOG, LRR1, ESCO2, ETV4, FANCA, SCLT1, MTHFD2, CEP55, DACH2, IL1RN, PHIP, RAB27A, PAPPA2, GDAP1L1, MASTL, ETV5, IFIT1, PSIP1, TAS1R2, SPARCL1, ANKRD37, RBL1, THPO, MYBL2, CD46, CYB561, ASPM, CHEK1, CNTLN, PIPOX, RECQL4, PDSS1, IFI44, TUBB6, ANLN, PRC1, NTRK3, ADAMTSL4, COX6A2, CDK1, ERG28, CNIH2, ISM1, BUB1, DUSP8, PIMREG, SERPINE2, LFNG, NCAPH, MELK, TM6SF2, KRT13, KNTC1, ZWILCH, MCM3, TRIB3, HMGCS1, NCAPG2, DHCR24, LTO1, ANKRD1, SPAG5, PLEKHA4, SLC7A5, MIF, PDE1C, PFKL, S100A3, RBBP8, CENPK, GARIN1B, FDFT1, PNN, TAGLN, TRPV2, CLDN19, TTK, CCND1, CDCA5, TUBB3, TPI1, INHBA, EGR2, MSMO1, NPR3, KIF15, ID2, KIF4A, FXYD5, CNTD1, RANBP1, TOPBP1, CHTF18, PPARGC1A, GGT7, DEK, AURKB, LRRC32, SLC1A5, ACSL3, TRABD2B, MKI67, SASS6, AP1S3, DENND2D, STBD1, ADAMTS5, CDCA3, KIF2C, MX2, DTL, PASK, ALDH1L2, DEPDC1, TUBA1C, MCM5, KIF23, TLCD3B, ROCK2, ZNF292, MNS1, PPIG, CENPF, MAP2K6, PTGER1, FBXO5, TRAF3IP3, CASP8AP2, HMGB2, SELENOH, RGS2, RAD54B, RBIS, TK1, TPX2, TACC3, LRRCC1, CCDC34, STARD4, CEP290, MT-ND2, GLI1, AURKA, TRIP13, TMEM45A, AACS, CLSPN, PYCR1, FASN, PALM3, AUNIP, ASF1B, ANKLE1, SGO1, PGGT1B, RBMX, PMVK, NES, HOXA4, PCM1, RB1CC1, P2RX3, DIAPH3, LGALS2, CCNB1, SKA1, CDHR1, NAV2, HROB, ANGPTL6, RNPC3, MID1, RRM2, KRT19, SPRY4, CDSN, TSPYL4, CIT, CYB5R1, EGR3, CENPI, RMI2, CCNE2, ANKRD12, VCAN, ARHGAP33, MCM10, MPHOSPH8, H3C14, SLC16A3, EME1, PARPBP, FZD4, GPER1, NDC80, ENO2, STX1B, RTN4RL2, WDHD1, GRPR, TNMD, DNA2, KIF18B, HIGD1A, H4C11, CCN1, CD53, MTFR2, TYMS, PSD4, TAF15, XKR5, FDPS, TUBA1B, SERPINA9, H1-3, KIF11, PGK1, SLC7A1, NUSAP1, LRP2BP, GRIA1, ATAD5, MTHFD1L, DRP2, CENPN, ATP1B2, GINS1, GEN1, NCAPG, CDC6, FILIP1L, CXCL10, GAPDH, MMS22L, ACAT2, TMED5, MASP2, CENPM, CREB5, LIG1, PWWP3B, TTYH1, TPR, IL11, APLN, CHST3, PAPOLB, PRSS22, AQP5, MAD2L1, LMNB2, HMMR, POLE2, NSL1, HASPIN, CEP112, PDK1, RAD54L, CEBPD, TRAIP, ERO1A, EPHA4, TBC1D31, SAMD5, TOP2A, NSDHL, IDI1, BARD1, EGFL7, UNG, CNGA2, PSAT1, LRRC17, ETV1, NLRP2, MCM4, NUF2, CDC25C, E2F2, CBLN3, BNIP3, ARHGAP20, RCCD1, NECAB3, BRCA2, SHCBP1, HELLS, PCYT2, TIMP3, RESF1, RSAD2, AQP1, TICRR, EEA1, FOSL1, ZNF431, DNAAF3, TRIM43B, F5, JAG1, CDCA2, TSPAN2, KCNMA1, RBM25, NXPH4, PGAM1, GBP4, RGS11, PTN, LMNB1, LAMB3, CIART, WDR38, TUBA1A, DZIP3, GJB5, CENPQ, PAX8, CCDC88A, OSTN, EGLN3, H2BC9, SPC24, CDC45, FST, NIBAN1, GJB4, PKNOX2, GLT8D2, CENPE, SUV39H2, SH3TC2, LXN, STC1, DHCR7, MIS18A, HMGN5, ECT2, E2F8, SPC25, LCTL, CCDC18, PLA2G4C, ECM1, BIRC5, HSD17B7, FIGNL1, ORM1, SPP1, FGF21, NR2F2, PRKG2, GREM2, ATP2A3, SYNGR4, PARM1, SAMD9L, MYCBP, GDA, ALDOC, KRT83, GCC2, APOL6, PKMYT1, SC5D, DHFR, HOXC13, STIL, PRR11, CDCA8, SLC1A3, FXYD3, ID1, KPNA2, BCAT1, ATAD2, MCUB, SLC4A8, COL28A1, TCF19, PRELID2, ARHGAP5, ARHGAP19, NCALD, NEIL3, SPON2, UHRF1, CENPH, SLC9A5, EGFL8, DUSP5, E2F7, ARHGAP11A, SORCS1, DCK, TTC14, KLK10, WFDC12, ID3, CCNA2, EMILIN2, UTP14C, GMNN, ESPL1, HAUS3, SH3RF2, KIF20B, GALE, PLK1, DEPDC1B, KIF18A, DUT, PBK, IRF5, CENPA, ELOVL6, CTH, PPP1R1B, LSS, SMC3, TMEM97, KNL1, SORBS2, EFCAB11, RIN1, BLM, SLTM, BAIAP2L1, LRP8, CCNF, TNNI3, PCLAF, SMC6, G2E3, PROKR1, STMN1, PMF1, NAALADL1, ANXA8, NOTCH3, OIP5, MVK, ADGRE5, FANCD2, TAFA5, FABP5, MVD, BRCA1, IZUMO4, ABI3BP, H2AX, SMC2, STC2, NRM, PRR22, IQGAP3, FOXM1, CIP2A, KRT15, WNT4, CYP11B1, SAPCD2, RAD51AP1, TNFRSF12A, LPAR4, ACSS2, TRIP11, PTX3, DPF1

Column: PTR-40-6154-s001.xlsx-Sheet1-Unnamed_154
Genes (322): DOC2A, LRRC14B, INPP5D, SEMA5A, MMD, ACAA2, AGRP, HMGCS2, GPLD1, GIPC2, PLIN2, ADAMTS7, PTGDS, TMEM158, CD93, SLC40A1, ATP8B3, MANBA, UPK3BL1, SPAAR, PARD6B, LRP4, PIK3C2B, CRACR2A, SRXN1, MMP10, CCDC152, NYX, PLAAT3, MAB21L3, GSTA4, GCLC, SCML4, GSTA2, VGF, MERTK, PHOSPHO1, RAB20, PRR7, MIMS2, PRICKLE4, FOXN3, CCL8, NQO1, SLC22A23, TIMP4, SNTA1, RORC, DLGAP1, ACAD11, LEF1, SLC11A1, ALOXE3, SLC16A11, SPATA6L, IL6R, SLC23A3, M1AP, SYN1, IER3, CHST15, PTGS2, HMOX1, PLXDC1, VWF, OSBP2, DEPDC7, ABI3, FMO5, CAT, TGM2, PRXL2A, SORCS2, TNNT3, H4C8, SLC2A6, OBSCN, HEXB, NRXN2, RAB3IL1, ENTPD2, ACKR2, BDKRB2, EPPK1, ACP3, MMP3, ASGR1, MGP, GJC2, ZXDA, BLVRB, CPM, SLC5A6, CAGE1, JAKMIP3, NLGN3, GADL1, OGDHL, PGD, TNS4, MTTP, ITGBL1, SORT1, ERO1B, SLC48A1, SERPINI1, CDKL1, CCDC194, GALR2, TDRD6, IGSF9B, MMP8, GCLM, ATG9B, CREG1, LMCD1, IL12RB1, LGR6, DCHS1, SRPX2, TMTC4, RAB43, ABCA9, OLFM1, CFAP161, GPATCH3, HLF, VPS11, COPRS, UAP1L1, PNPLA7, ABHD4, COL11A1, MMP2, ARHGAP44, MN1, MYO5C, MFAP4, SYNPO2, CPT1A, PDE2A, STRA6, EVPL, ABCC4, ABCC2, TMEM179, WFDC3, CALR3, PRTG, ADAMTS4, PRAM1, ALDH3A1, SLC20A1, RNF183, SLC22A5, DTX4, CRLF1, ENDOU, LRRC24, VAV3, AKAP6, GCH1, PLCB2, GSTA3, LRTM1, GAA, PTGIR, LOXL2, DNMT3L, FGFBP1, PCDHGB4, CYB5A, DPT, CNBD2, MPEG1, ELFN1, UGT1A8, PTH1R, PDE1B, ASB4, RENBP, MRGPRD, GSTA1, MAMDC2, MMP13, PGAM2, SLC39A4, FAM13A, TESMIN, ACOX2, PCDHA9, SSTR5, CCR7, GSTA5, NEURL3, PPFIBP2, SQSTM1, NEURL2, CD300A, GPR153, ACACB, S100G, LCP1, CCL17, FTL, P2RX7, SEMA4D, CSDC2, NWD1, LIPE, ANGPT4, SLC66A1, ANGPTL4, MOCS1, INKA1, GCHFR, CD33, COLQ, TMEM229B, PITPNC1, MAOA, WDR81, NLRC3, BDH2, TECTA, SLC16A5, ITGB5, KLHL21, ATP8A2, CTSW, APOD, ALCAM, FGD2, LIX1, MFSD6, TTN, GPR84, GLUL, NID2, LRRN4CL, MARCHF10, PLET1, IL2RB, GPR137B, PLIN4, AOX1, MFAP3L, SLC1A2, AOC1, DPEP1, MROH1, CAMK2A, CTSA, LRGUK, DLGAP2, IKBKG, LVRN, GPR149, GDPD1, IL17RC, SPHK1, DIPK1A, NEU1, MYMX, CFAP300, ENHO, CFB, TXNDC16, VNN1, PTCH2, UNC45B, MYH11, RAMP3, KRT8, GPC1, TMEM140, ADAMTS15, PDK4, CD300LB, CLDN2, CMYA5, ESD, CNDP2, GPRIN2, FKBP5, FRAT2, HSD11B1, ENTPD5, DPP7, SCG2, CD68, WNT9A, GASK1A, ADCY7, AGT, SORD, ACSBG1, OIT3, TCN2, CEBPB, EEPD1, TRIM63, FGD3, ADAMTSL2, IL16, ALAS1, FLRT3, FAM180A, XDH, CARD14, CACNB2, GSTM1, DNAJC12, RNASE1, FLCN, ITGB2, ENPP1, KLF11, UGT1A1, CCDC3, GNPDA1, H2BC12

Column: PTR-40-6154-s001.xlsx-Sheet1-Unnamed_155
Genes (653): ETV1, SLC7A5, DMXL1, LAMB3, CBLN3, APOL6, WT1, PHIP, IFT74, FHL2, PMVK, INCENP, DDI2, PTPN4, IRF5, KIF14, TCF4, SPATA24, RGS2, ASPM, UBE3A, IGF1, CCN1, PNN, PRP4K, RRM2, DUSP8, TUBA1C, PWWP3B, SLC18A2, NOL8, ECM1, ETV4, CENPH, KLK10, CNTLN, CLN3, LDHA, CREB5, CEP162, LTO1, SH3RF2, BRCC3, PDSS1, SPAG5, SLC1A5, ATP2A3, MARK1, EMC2, MID1, SNAI2, TRIB3, BARD1, IFIT1, E2F2, MT-ND2, IQANK1, TAF15, IGIP, CEP295, SMC6, TRABD2B, RAD51C, CDSN, PPP4R3B, PCM1, SERPINE2, KIF24, SASS6, ZAN, ALDOC, TBC1D31, LPAR4, ROCK1, CHM, PPARGC1A, WDHD1, MPHOSPH8, BRCA2, MKI67, ID1, SELENOW, MTHFD2, ANLN, SLC16A3, RASL11A, APC, PPIG, PDE1C, CDCA3, DEPDC1B, ARHGAP5, SEPTIN7, DHRS9, ZBTB20, EGR2, MTFR2, CDCA2, RANBP2, CENPN, ADRA1D, CD53, RSAD2, MBNL2, PNISR, GJB5, FAM169A, SPC25, PRPF40A, SGO1, LIPG, SYCP1, TPR, SAP25, ITIH2, DNM1L, BAIAP2L1, PHF19, RIF1, RAB39B, ANKRD12, ADAMTS5, DCK, BCL11B, THOC2, SOAT2, CCAR1, IFI44, SKA1, PRC1, ECT2, KRT13, MVD, THPO, RGS11, TLCD3B, TUBA1A, ARID4B, FBXO48, TMED5, REV3L, BLM, KTN1, UBA6, FANCB, ISM1, GGT6, TMEM86B, POLQ, RB1CC1, PAX8, GREM2, CLSPN, KIF4A, TTK, KRT83, DZIP3, GARIN1B, CNGA2, FDPS, ID2, HMGCS1, CENPE, TRPV2, CCND1, AUNIP, GEN1, CCDC18, CHTF18, NTRK3, ID3, TPX2, EPHA4, AHR, MYCBP, HERC6, LCTL, FZD4, CDCA5, PPP1R1B, TNFRSF12A, TCF19, PRR11, REXO2, NLRP2, ACSL3, TAGLN, KIF15, PLOD2, CDK1, TAFA5, PIMREG, H1-3, VPS13A, CCDC66, RIN1, SMC2, PAPPA2, BATF3, LRRC17, ASF1B, SMC5, RNFT2, KIF18A, KIF18B, KCNN3, CYP51A1, PSIP1, NEXN, KIF22, KLHL28, ASNS, MCM10, MIS18A, MCM4, GRPR, NFIB, MCM5, ETV5, TAS1R2, SPP1, CCDC88A, PGGT1B, VCAN, BRWD3, EIF2S2, UCN2, MTCP1, CWF19L2, CENPU, ANKRD1, PMF1, BOD1L1, RSF1, FGF7, ACSS2, CFAP210, SPRY4, P4HA2, PRSS27, SAMD5, STARD4, GGT7, TOPBP1, ZFC3H1, TUT4, PGBD1, RBM26, AQP5, ANKRD26, AQP1, KNL1, DSCC1, PIBF1, F5, ARHGAP19, ESCO2, NEIL3, CEP55, APLN, H1-4, P2RX3, NCAPG2, ZNF431, E2F7, BCAT1, MAD2L1, G2E3, COL28A1, HOXC13, DACH2, NECAB3, IL1RN, SPARCL1, RAD54L, MX2, GLI1, KPNA2, ARHGAP33, STBD1, ERBIN, RTN4RL2, GJB4, ERO1A, CCDC34, PPP3CA, MMS22L, CCDC82, GBP4, PCDHGA11, UBE2C, LRRC32, PARP2, NOG, BNIP3, LCORL, NUF2, NOP58, KIF20B, ECSCR, UPF2, ARHGAP11A, DUSP6, ADCY3, HDX, SCLT1, TUBA1B, ATP11C, ANKLE1, MYBL1, RBM41, E2F8, GBP7, CCNA2, NUSAP1, EIF5B, STC1, SHCBP1, RBMX, PYCR1, KIRREL3, AURKA, CXCL10, RAD54B, DNAJC21, RSPH10B, CD72, RCCD1, HSP90AA1, CIP2A, PCLAF, LFNG, CASP8AP2, PLCB4, MYBL2, TRIP11, GDAP1L1, FXYD5, KRAS, TACC3, TOP1, NCALD, CEP290, PSPH, ZCCHC7, PKMYT1, PBK, ACAT2, LRR1, NAALADL1, TSPAN2, AP1S2, DGKI, SMC3, KNTC1, GALE, TYMS, GMNN, PASK, EHF, PARM1, RBIS, POLE2, FUBP1, USP18, HMGB2, ZMAT1, ANKRD37, LGALS2, FAR1, RECQL4, FILIP1L, PSD4, LRIF1, HASPIN, PRSS22, BDP1, KLF12, EEA1, RAD50, PCDHGC4, HMGN5, RBL1, SLTM, DTL, KRT19, CYP4B1, MX1, SLC7A1, TMEM45A, SPATA1, GPER1, SELENOH, KRT15, WNT4, HOOK3, UCHL5, FAM162A, TSPYL4, MASTL, SACS, RAD51, TRIM43B, MIS18BP1, AXDND1, SUV39H2, S100A11, ZNF292, RNPC3, ELOVL6, CCNE2, HIGD1A, ROCK2, GINS1, TM7SF2, SSB, GCC2, DENND2D, HELLS, TASOR, GP1BB, HYCC2, NAV2, NUP210L, PIPOX, ESCO1, PCYT2, ATAD5, RO60, CENPI, FABP5, GLT8D2, FHL1, SC5D, U2SURP, LUC7L3, TNFRSF18, CDC45, SPC24, CEP83, PREX2, FXYD3, AURKB, BRCA1, RASGRP3, PIF1, NBEAL1, CHML, IQGAP3, HAUS3, NDC80, H2AX, TTYH1, SCN7A, PGAM1, RESF1, PRIM1, EGR1, PTX3, ATRX, ALDH1L2, COPS2, ERG28, PBRM1, AP1S3, ABI3BP, PPP1R3B, MCM3, OIP5, GREM1, ADAMTS1, ANXA8, DEPDC1, FOXM1, PROKR1, TMEM154, AACS, ACER3, MXD3, TUBB6, SLC1A3, PLEKHG4, DIAPH3, TMEM97, CASP4, WFDC12, DUT, CHST3, DLGAP5, HGF, CYP11B1, KIF11, SOX9, TBC1D8B, TASOR2, TNFAIP6, CENPK, H2BC9, FIGNL1, UHRF1, NR2F2, HSD17B7, TPI1, CIT, NSRP1, TOP2A, LRP2BP, ARHGAP20, DEK, BRIP1, RBBP6, MELK, LRRCC1, LSS, TICRR, FLRT2, RBM25, FCRLB, BIRC5, PRKG2, PKNOX2, UPF3B, TTC14, ETAA1, TUBB3, CHN2, TK1, MVK, CHST2, INHBA, SMC4, ANKRD35, SGCD, DUSP5, STC2, PTN, PGK1, CTH, CHEK1, EFCAB11, IDI1, DKC1, MAN2A1, FNDC1, CATSPERD, MYO9A, PLK1, NEMF, CENPF, FBXO5, CDHR1, PCF11, NSDHL, F8, FANCA, MTMR7, POLE, JAG1, KCNRG, ZFP37, EXO1, MSMO1, ANGPTL6, CHAC1, CSPP1, COX6A2, STIL, EGR3, ZWILCH, CDC6, GLS, MAP2K6, NPR3, NCAPG, SWT1, DPF1, SAMD9L, PLK4, CIART, FCHO2, UTP14C, PCDH18, DHCR24, CD2AP, SLF1, ESPL1, ADAMTSL4, DHFR, TIMP3, ATAD2, SLC9A5, NIPBL, SOCS2, BUB1, IDI2, OSTN, RMI2, SORCS1, TLR1, PLP1, CENPQ, CD46, MASP2, HIRIP3, ODF2L, RAD51AP1, SRSF10, IZUMO4, CENPM, ODAD1, PRPF39, CHRD, ZSCAN30, PHF20L1, NCAPH, RAB27B, HAS2, GPR137C, GDA, UBE2V2, TRAF3IP3, ASPN, SYN3, SHMT2, NRM, POLA1, HECTD2, MTHFD1L, HMMR, PSAT1, RECQL, KIF5B, FST, CYB5R1, DNAAF3, PRELID2, UVSSA, FAM135B, ZFP62, PLEKHA4, CEBPD, LXN, PI15, CLDN19, ESF1, PLA2G4C, AKAP9, SCAI, DQX1, RBBP8, GRIA1, SH3TC2, PAXBP1

Column: PTR-40-6154-s001.xlsx-Sheet1-Unnamed_156
Genes (1566): GPR137B, CEP78, RCC2, RETSAT, PSMB4, TTF2, CLPTM1, CCR7, FKBP4, ABCC2, MRPL28, E2F1, NOL6, SLC6A8, SMIM7, SMIM26, PITPNC1, RNF187, MRPL57, RMND5B, NDUFV1, COA6, BCL2L15, PGPEP1, MCM3, NAPSA, COQ6, COPRS, UBC, ORM2, LZTS2, NUP188, ASIC1, SLC25A44, NOS2, APEX1, GUSB, GALK2, DBP, COPS9, SLC20A2, ITGA3, NUP93, NLE1, PEPD, RPS8, CLPTM1L, LIPE, BAMBI, PARD6A, MOCOS, NXT1, RFC3, CARD14, HDHD3, PARVB, PLET1, MCM6, GPAA1, TECTA, CSF1R, PSCA, CREG1, RPP14, NTMT1, BIN1, MRPS26, ADPRS, EXOSC2, VPS11, VNN1, TRMT61A, ZNHIT3, ACSBG1, DHRS13, UMPS, METTL22, SDF2L1, THAP7, SNF8, GPC1, BDKRB1, CCDC22, RPL37A, RAB31, IRF2BP1, PMF1, GCSH, INTS5, BOP1, NOP2, CDPF1, NECTIN2, UQCC3, MRPL45, MRM3, SMYD4, DPP7, UBE2G2, PDXK, NDUFB6, WDR81, SDF4, NOP56, FXN, GRN, PLB1, TMEM101, SMIM12, GART, MECR, RPL22L1, ATP6AP1, SLC66A1, RETREG2, TEX2, MRPS6, TOMM22, SERGEF, PRUNE1, HMOX1, GSTA1, H4C9, NME3, RPS11, E2F2, NR2C2AP, PCDHA9, CSTB, DIPK1B, PANX1, PNKP, SSTR5, LGR6, LRP4, HSD17B8, PMM1, TOMM5, DUSP2, MRI1, POLRMT, MANBAL, GLRX5, RAP1GAP, EIF3I, CD93, ASGR1, MRPL11, TMEM86A, DUSP3, TOB2, PDCD2L, ALG1, UBA52, WDR55, NFATC2IP, NHP2, SHMT1, RPL18, ACADS, PLAUR, KHK, NT5DC2, LAYN, EIF3F, TMEM205, COMMD2, RPS7, PGP, UNG, TIMM13, ACO2, S100A14, GSTO2, IER3, SLC35E3, DUSP4, RIOX1, CDC6, MRPS28, ATF6B, MTLN, TMEM179, FPGS, RNASEH2C, SART3, HYAL2, SAA2, CCDC51, DDIT4, ANAPC7, MYDGF, XDH, ADI1, PPIL1, CSRNP2, BLOC1S2, UQCC5, RAB43, RPS20, DNAJC11, CHPF, TIMM22, HDAC6, MRGPRE, EIF3G, SPG7, BDKRB2, TNFRSF12A, ACTL6A, ALG3, NCBP1, VPS16, DHDDS, PIM1, NME2, SLC25A33, PDCD11, PRDX2, ALOXE3, PSME2, GSTA3, RAB20, TMEM132A, TMC6, TIMP4, C2CD2L, ANKRD9, ITPRIPL2, CSRNP1, VARS1, MAFG, CTSB, RNF220, THOP1, TRIM36, GSTA4, DTX4, NUP85, LRWD1, NPHP4, EIF6, AHCY, COX19, CFAP161, HAGH, THG1L, JAGN1, KLK6, SAMM50, ID1, SLC15A4, MRPL12, NDUFB1, COX14, EHD1, RRS1, CCDC142, SNRNP35, NDUFS3, LONP1, PSMB3, CLPB, GSTO1, TMEM208, GALNS, ATP5F1E, NME1, BORCS5, RFC4, AMHR2, CHPF2, BAX, DTYMK, TDP1, MVB12A, CISD1, KRT16, FAM50A, HOMER3, TEN1, TP53, CHAF1B, MFSD1, ALS2CL, PRDX1, GRHL2, ADGRA3, CCDC107, GLMP, CD320, DHX30, RPLP2, PITHD1, ENTPD6, SIRAL1, KCTD13, ZFAND2A, RPL13A, USP39, CHMP1A, GET3, ST6GALNAC4, ENKD1, DHX8, RXRB, PSMD4, ORAI2, CNPY3, CNBD2, GFOD2, PPCS, MTFR1L, TRIR, FBXL6, INTS11, NUP62, RBM38, SAP30L, SLC26A6, SLCO4A1, WDR74, ODC1, OLFM1, ANGEL1, FAM220A, PRR7, SAE1, ADORA2B, CFAP298, GTF2IRD1, SGF29, IRS2, MED29, NDUFB8, CYTH2, PSPH, SUDS3, GPAT4, SCO2, B3GALT6, MMP8, AP2S1, RAB37, ABI3, SRGAP1, GGA2, VPS51, SLC25A10, TBCD, MRPS21, NDUFA8, ALDH3A1, CCT2, NDUFA10, ADCK1, SLC39A4, NUBP1, KAT2A, PSMD2, KLF5, TEDC1, PTGES, GRPEL1, SH2B2, NUP50, RRP9, NUDT6, HAUS8, OGG1, ROGDI, AP2A1, NUDC, SPNS1, F8A1, BPGM, GEMIN5, PPT2, MRPL17, RPL12, TOM1, NDUFS2, SMYD3, PSMG1, RPUSD3, AARS2, POLR2I, ALAS1, SMG5, ARL2, LSM4, ALAD, POLR1C, GEMIN4, LRP10, POLA2, MRPS23, TPST2, ABHD12, MED17, RAB5IF, TMEM14C, TFPT, GDE1, NOLC1, TMEM158, COASY, HSPH1, TBKBP1, SEC13, HARBI1, GIPC2, SIVA1, PHF5A, HEXB, HSDL1, RPS19BP1, SLC52A2, CDC45, RAB34, RPS19, TIGD3, DPCD, LRRC47, MAMDC2, EIPR1, MRPL4, TOE1, BLVRB, TARBP2, ABCC4, CHTF18, WARS1, GPX4, RNF183, CCT3, PYCR2, PHLDA1, CHRNB2, THAP4, NSMCE1, ALYREF, WFDC3, PSMB6, PRKAR1B, POMP, NDUFAF8, NPRL3, HMGCL, ABCB6, CCT7, NADK, MRPL3, DNAJA4, AIMP2, PARS2, PRPF19, RPL36, RHPN2, PIM3, EFNA4, UQCC2, MTG1, CADM4, SDHAF1, TACO1, PRPF31, YJEFN3, PRKCSH, ARMC6, PHF7, MICOS10, NOL10, TRAIP, RENBP, FUCA1, LGALS3, RRP36, DYNLL2, PELO, ATP1A1, RPS6KA1, SLPI, B9D2, PDXP, NUDT19, RTN2, PPAN, PSMG3, ISCU, SOAT2, PTTG1IP, UQCRC1, TUBD1, MPEG1, PFAS, RPL35A, GFER, SLC38A7, TNFRSF21, TAMM41, ZNRD2, MRPL44, FDXR, TIMM8B, SWSAP1, SEMA4A, OSGIN1, RNASEK, COMMD4, ATAD3A, ALDH2, RPLP1, COMMD5, FXR2, AMDHD2, TRMT1, CD300A, TWIST2, RPL34, TCF19, PTRH1, DHPS, MRPS18B, PRMT7, RRM2, EPPK1, FGFBP1, GABARAPL1, ADAMTS7, CAD, DNAAF5, NPHS1, LTBP3, SCARB1, MFSD11, CD72, TESMIN, RCL1, SLC22A5, RCE1, FOXF2, SERPINE1, XPO5, MRPL53, AARSD1, ATP6V1B2, ACADL, EXOSC4, ABHD8, UROD, TARS2, MSANTD3, NUDT9, XPC, AQP5, GSTA5, TXNRD3, CD151, TRIM27, SLC43A3, ACAA2, POP7, NUP35, CERK, DNPH1, NDUFB7, MRPL52, DUSP9, NPLOC4, PIK3R5, ATP5F1B, ELFN1, ISYNA1, LRRC8D, TXN2, FAM221B, TYMP, ABCF2, PSMA5, TOMM40, CNDP2, COA8, TAF6L, EIF1, EEF1AKMT4, ACTR5, SPAG4, CFAP74, CCDC86, SMARCB1, CCDC85B, MREG, MRPS34, CTSL, POLR2E, BYSL, EIF5A, CYP26B1, BRI3, TIGAR, POLR3H, TBC1D2, SLC8B1, NDUFA9, NAGPA, EIF1AD, RBM19, EIF3B, YRDC, RPA1, EPHX1, ASPSCR1, UBE3D, NIP7, SSNA1, MAP2K3, DUSP12, SPSB2, CHCHD1, NOP16, SDC1, TMED9, MOAP1, POLE4, STARD5, ATP5MG, ABHD6, GTPBP3, GSS, LETM1, PCBP1, MCRIP2, CDCA5, LRRC14, IL1A, PARL, MRPL38, LSM2, EIF2B4, COMTD1, TBL3, LRRC24, POLR2J, RHOD, FMC1, GPATCH3, MRPL51, OVCA2, CLN8, NRXN2, HYOU1, TWNK, IGFBP4, HINT1, PPARD, ITGB7, FITM2, ZNF394, MED22, GUK1, TONSL, TMEM203, ETHE1, AEN, CD63, MYBL2, UQCR11, CALR3, ETFB, OTUB1, ACADVL, SLC20A1, PLCB2, FOXRED1, DERPC, EFTUD2, TMEM238, MLYCD, PRMT1, BAG1, POLR1D, IL4R, NDUFC1, ICA1, POLR1E, DRG1, FLYWCH1, MED28, WDR62, MYBBP1A, PSMB5, DDX56, GTF2H5, SAYSD1, MEAK7, RDM1, PDLIM1, MCM5, CHCHD2, UGT1A8, CHAF1A, SLC1A4, STK16, TSFM, IMP3, CRELD2, NDUFA11, FARSA, GPN2, KAT14, ACY1, POLR2H, TMTC4, PTGS1, TXNRD2, PSMC3, EIF4A3, NCKIPSD, CCL8, SRP14, SLC25A39, SRSF9, GLA, MRPL14, UQCRQ, RPP21, REEP6, DMKN, USH1C, PABPC4, NPM3, RPS27L, SGPL1, POP5, DPEP1, VAT1, NDUFAF6, TXNL4A, MRPL43, CUEDC2, FBXL15, PAFAH2, PNPLA2, SUMF2, TMEM256, GSTA2, ST6GAL1, ADGRB2, ECSIT, SLC6A9, METTL13, MSMP, ACOT1, TYW1, MAD2L2, MROH1, NOP10, SLC35B1, EEFSEC, MCAT, GTPBP1, MRTO4, MDH2, CYFIP2, CLPP, TLCD2, GDNF, GNPDA1, RAE1, MMP3, GPAT3, SLC61A1, DHRS7B, TMEM192, CD300LB, PDE2A, TATDN2, FCSK, TMEM202, TNFSF9, PITPNM1, KTI12, ALKBH7, BCAR3, OGDH, COQ7, ADCK5, BANF1, IMPDH2, DYRK3, NDUFS6, RND2, IBA57, EMC8, TINAGL1, MAN2B1, UAP1L1, POLR2L, PPIH, MRPL34, POLR2F, GADD45GIP1, SNU13, HPDL, SLC37A2, P2RY2, SLC19A1, TAF10, GNS, MTFP1, RDH13, PDF, JRK, MRM2, NQO1, PWP2, GNPTG, GSTP1, UPP1, PAM16, GCN1, U2AF2, PLEKHO1, BLOC1S4, RBM15B, UCK1, GBE1, MCM10, SLX9, PSMD13, SHQ1, MIEN1, MICU1, ABHD4, RNF157, PDE1B, CCNE1, SQSTM1, MYH11, PEBP1, RITA1, EMC6, TAF1C, RHBDD3, TMED1, LAMTOR4, PNPO, RAD51, TCOF1, SLC25A5, PHC2, MRPL2, RECQL4, TUBG1, MED24, RPL39, GPS1, QDPR, GNB1L, CTDP1, SCAND1, POLD1, ABT1, CTU1, RRN3, NIT2, RND1, SF3B3, REX1BD, WDR25, SENP3, SNTA1, BOLA2, EXOSC5, PSMC4, PTPRN, ARPC5L, EEF1AKMT1, PTGES2, BOLA3, FGF21, STUB1, EIF4EBP1, HMBS, CEBPB, COA7, RFC5, OGDHL, WIPI2, ETS2, ALDH16A1, SRPRB, ATP5PD, FEM1A, GRK6, REPIN1, AAR2, PES1, MCM7, MUS81, TOR1A, SPSB3, UFSP1, RHEBL1, RPL19, PSMC5, PSMA7, MCRS1, H2BC12, UBE2O, BOLA1, PRDX6, SPOUT1, FLCN, LAPTM4B, PIN1, SNAP47, CDK2AP2, MPC2, SAC3D1, SLC40A1, VPS8, GPRC5A, TLE1, GPN1, DDX39A, KLHL21, TIMELESS, KRT8, DEPDC7, PLEKHM2, NEURL2, NMRAL1, ACYP1, TRAPPC2L, DDX54, FASTKD4, TMEM109, CTSD, VPS18, DNAAF2, COA3, GINS2, PPARG, MRPL22, LARP6, DLK2, VMA12, FMNL3, TYRO3, AP1S1, SPC24, LSM1, MCTS2, ADA, PPA1, OGFOD3, KANSL2, MRPL16, EXOG, ATIC, HLF, AMIGO1, NAGLU, HSPE1, IL12RB1, CMC2, CDT1, TIMMDC1, AVPI1, MMD, EXTL3, MPI, DNAJC12, MRPL58, RAN, FGD3, AARS1, NME6, ATP6V0B, SUCLG1, ITGB2, MAOA, CTSZ, POC1A, ALS2, KLHDC4, TRMT2A, FAIM2, RANGAP1, ZNHIT2, MRPS18A, SPR, DEF8, DNA2, BRMS1, ATP5MC1, COX7A2L, ACOX2, NOB1, EEIG1, WRAP73, MRPL10, GRWD1, NDUFB9, AAGAB, RAMP3, SRXN1, GADL1, DHX34, ZDHHC18, DGKZ, GEMIN7, RPS5, ADSS1, DCTPP1, IL33R, PPIE, SUMO3, SNRPD2, DET1, OIT3, CDC34, RPS14, CLBA1, FDX2, MRPL15, STOML2, FBXO6, U2AF1, MYO16, PEX11A, EID2, RPS21, PSMD3, WDR89, ABHD11, ORMDL3, TSR3, PLIN4, SLC43A2, PRSS36, PSMG4, WDR73, HSCB, ANGPTL4, COX4I1, PDK4, ATP8B3, AOPEP, MFSD12, SBK1, NDUFA2, ANGPTL6, HMCES, SQOR, NUDT1, PRTG, SLC12A9, POLR1A, OMA1, NDUFB2, ORAI1, TBCB, FTL, C1QBP, SOD2, FEN1, TOMM20, PINK1, HS1BP3, DTNBP1, TXNRD1, GTF3C5, L3MBTL2, UHRF1, ERH, ATP6V1F, AVEN, NOC4L, ZPR1, PUS1, CTU2, SLC33A2, RELT, NXPE3, METRN, DCTN3, CTBP1, ARL6IP4, GABARAPL2, ALPL, DRC9, SPG21, ATP8A2, ZXDA, HOOK2, NEU1, FGFR1, MINDY1, SHKBP1, TPGS1, PHGDH, ATP23, PSMD5, MGAT4B, MARS1, FAM174C, TUT1, SORD, RPS3, MYL6B, NKAIN1, SEC61B, UBAP1, NEURL3, GCLM, SRM, DNASE2, HNRNPAB, FANCE, PPP1R14B, TRADD, HTRA2, LCMT2, PLBD2, AHSA1, SNX8, KRT17, APRT, ACKR2, CLCN7, NELFE, TUBA4A, EEF1G, PARD6G, RBKS, SIL1, ENDOG, FRMD8, DPH3, DHX37, DOLK, TRMT6, TOR2A, EMC10, IL4I1, SNRNP40, NUBP2, MOCS3, MBD3, PSMC2, PRSS16, SLC10A3, SF3B4, SLC16A5, ZMYND19, SLC48A1, LRRC4B, SLC16A11, GSTM1, ALDH9A1, SF3B5, NOMO1, CMSS1, SNRPA1, SAA1, ADSL, TMEM150A, MED18, YJU2, SLC11A1, BOD1, POLR2G, DHODH, SLC5A6, RACK1, CHMP6, LMNB2, NDUFAB1, DPH1, PPDPF, MRPL41, TMEM120A, GRTP1, NFKBIL1, CERS3, SLC35E4, SOD1, RUVBL1, BATF3, RBBP4, RHOBTB2, PHB1, UQCR10, RAD54L, DNMT3L, MAPKAPK2, RNH1, MRPL20, TIMM23, CCDC12, GTF3A, COX18, RPL8, DDRGK1, BAP1, ADPRH, WDR93, VPS33A, TMEM160, PXMP2, PSAP, OMP, SMDT1, TSEN34, OSER1, CCM2, GET4, DDX23, TESK1, INSYN1, NECTIN1, FAM53A, NUDT22, SYS1, PITPNM2, ATP5ME, NDUFC2, TNS4, NDUFS7, SLC16A13, FSD1, TBC1D17, OAZ1, CDH24, SEPHS2, LTBP1, QRSL1, TEDC2, LRRN4CL, CENPV, GSDME, TSSC4, IFRD2, NOL9, POLD2, GDPD1, COMMD1, ATP6V0E2, NAT9, LSM7, WDR5, RPL29, RPS9, LAMP1, RUVBL2, MUL1, SURF6, PUF60, H4C8, MANF, RANGRF, UBE2T, CTSA, SMOX, DDX28, TTC39C, PROCR, PSMD7, TSPAN5, CFAP77, GSR, TSKU, RPS6KA2, SERP2, HIRA, BRI3BP, COX5A, POLDIP2, WDR18, SMCO4, SLC35H1, FRAT2, LEMD2, COX10, TNFRSF1B, TMEM143, RTN4IP1, MEP1A, GOT2, VAC14, ZC3H10, GCLC, MAB21L3, PLPP2, PGD, SNRNP25, RCC1L, DPH2, WDR46, EPB41, PARD6B, CHID1, DCAF15, RPS13, THEM6, DHRS3, CUTA, IL17RC, PPP1R3E, NOC2L, HGH1, RGS12, CENPM, MARK1, RRP12, POLR3E, COQ5, HIP1, AOC1, VTCN1, BBLN, CHCHD6, NR1D1, ZFPM1, GLUL, MRPS7, AMFR, RUNDC3A, SLC15A3, CBR3, MRPS24, DGCR6, RNASEH2A, NELFCD, ELAC2, RBX1, PHOSPHO1, TFAP4, SLC22A23, SLC1A2, BCL7A, TRUB2, ADH5, ZC3HC1, NDUFS8, BUD23, GPANK1, LIPA, OTUD3, PRPSAP1, SF3A2, MAD1L1, AUNIP, CHCHD4, CLUH, IPO4, GTF2H4, TRIM63, PCYOX1L, HSPBP1, WDR4, LRRC73, DGAT2, FBXO21, AIP, KLC2, WTIP, PCBD2, TTYH2, MRPS12, METRNL, CC2D1B, PRAM1, ARFGAP2, GDAP1L1, EEF1D, IMPA2, ALKBH2, APBA3, CNPY2, ARV1, TMEM42, TMEM121, HROB, RPA2, ITPA, DCTD, THOC6, ADRM1, ASF1B, THOC5, FTH1, YARS1, MRPL36, LIG1, UQCRH, DUT, ABCC1, NUDT14, PEX6, PARK7, HSD17B10, ABR, CBR1, CPT1A, RMI2, ESD, ELOF1, NOA1, GAA, FKBP5, MRPS16, PYCR3, MRPL55, ZBTB17, VWF, FBL, INTS7, SDHB, NR2F6, MOCS1, RABAC1, RPLP0, VPS25, ATP13A2, HSPB8, UQCRFS1, RPS16, RPL9, LRRC59, UNC45A, EIF3D, PLCD3, FOSL1, RPN1, DUS1L, HSPBAP1, ENTPD5, LIPT2, HMGCS2, PTP4A3, RFLNB, INO80B, CTSW, TRMO, EEF1B2, MCM2, PLIN2, SETD6, MTHFD1, SCRIB, WFS1, AGRP, COG8, PHETA1, H2AJ, MRPS30, PDCD2, NDUFA7, SPTBN4, SEMA3G, DDX41, CCDC124, SUMF1, CDCA7, USP20, SYN1, SLC35B2, TUFM, THBD, RNASE1, RPL14, DUS2, FBXO2, CRY1, ATOX1, ORC1, PFDN6, LIF, VGF, HMGA1, ABHD15, HAUS4, MAP2K2, NEDD8, PSMB7, POLR1B, USP5, H2AZ1, TMEM147, CIB1, CD68, PRKRIP1, YKT6, NOP9, AIF1L, RPS29, GCH1, STRA6, IL16, PRDX5, BRF2, MON1A, DOHH, MIGA2, EIF2B5, MMP10, RPL32, WDR83OS, CLNS1A, DNAJA3, PIR, OBSCN, CENPS, MPV17L2, TALDO1, TK1, TIMM50, BRME1, UCP2, SGSM3, SNRPB, CHD1L, VPS37B, TOMM40L, RPL7L1, PGAM5, IFI30, PTGIR, MED8, CIAPIN1, NFKBIB, GRHL1, TIMM10, EEPD1, PEX16, SLC16A10, HEXA, SLC25A26, SLC45A3, ARHGEF10L, ATP5MC3, SLC39A11, DRAP1, POR, CYC1, ATG101, ZSWIM7, ROMO1, ID3, RCC1, TMEM177, CYB5A, PPM1G, JOSD1, NUDT8, ACOT13, PARP1, SHMT2, DEDD2, HMGXB3, PRPF4, TSEN2
